Source: Rummagene, which extracts columns of genes from supplementary tables. Genes are given as human symbols even where the study used another organism, and not in the table's order.

Genes (1918): A4GALT A4GNT AACS AADAC AADAT AANAT AARS1 AASDH AASDHPPT AASS ABAT ABCA1 ABCA3 ABCA4 ABCA8 ABCB1 ABCB11 ABCB4 ABCB6 ABCC1 ABCC11 ABCC2 ABCC3 ABCC4 ABCC5 ABCD1 ABCD2 ABCD3 ABCG1 ABCG2 ABCG5 ABCG8 ABHD12 ABHD14A-ACY1 ABHD6 ABO ACAA1 ACAA2 ACACA ACACB ACAD10 ACAD11 ACAD8 ACAD9 ACADL ACADM ACADS ACADSB ACADVL ACAT1 ACAT2 ACE2 ACER1 ACER2 ACER3 ACHE ACLY ACO2 ACOT1 ACOT12 ACOT2 ACOT4 ACOT6 ACOT7 ACOT8 ACOT9 ACOX1 ACOX2 ACOX3 ACP1 ACP2 ACP3 ACP5 ACP6 ACP7 ACSBG1 ACSBG2 ACSF2 ACSF3 ACSL1 ACSL3 ACSL4 ACSL5 ACSL6 ACSM1 ACSM2B ACSM3 ACSM5 ACSS1 ACSS2 ACSS3 ACY1 ACY3 ACYP1 ACYP2 ADA ADCY1 ADCY10 ADCY2 ADCY3 ADCY4 ADCY5 ADCY6 ADCY7 ADCY8 ADCY9 ADH1A ADH1B ADH1C ADH4 ADH5 ADH6 ADH7 ADHFE1 ADI1 ADK ADPGK ADSL ADSS1 ADSS2 AFMID AGA AGK AGL AGMO AGPAT3 AGPAT4 AGPS AGXT AGXT2 AHCY AHCYL1 AHCYL2 AHR AICDA AK1 AK2 AK3 AK4 AK5 AK6 AK7 AK8 AK9 AKR1A1 AKR1B1 AKR1B10 AKR1B15 AKR1C1 AKR1C2 AKR1C3 AKR1C4 AKR1D1 AKR7A2 AKR7A3 AKT1 ALAS1 ALAS2 ALDH18A1 ALDH1A1 ALDH1A2 ALDH1A3 ALDH1B1 ALDH1L1 ALDH1L2 ALDH2 ALDH3A1 ALDH3A2 ALDH3B1 ALDH4A1 ALDH5A1 ALDH6A1 ALDH7A1 ALDH8A1 ALDH9A1 ALDOA ALDOB ALDOC ALG1 ALG10 ALG10B ALG11 ALG12 ALG13 ALG14 ALG2 ALG3 ALG5 ALG6 ALG8 ALG9 ALKBH1 ALKBH2 ALKBH3 ALKBH5 ALKBH8 ALOX12 ALOX12B ALOX15 ALOX15B ALOX5 ALOX5AP ALPG ALPI ALPL ALPP AMACR AMIGO3 AMPD1 AMPD2 AMPD3 AMT AMY1A AMY1C AMY2A AMY2B ANAPC11 ANPEP ANXA3 AOC1 AOC2 AOC3 AOX1 AP1G1 APOC2 APRT ARNT ARNT2 ARSA ARSB ARSL ART3 ART4 ART5 AS3MT ASAH1 ASB12 ASH1L ASMT ASNS ASPA ASPG ASPH ASPNAT ASRGL1 ASS1 ATIC ATP10A ATP2B1 ATP2B2 ATP2B3 ATP2B4 ATP4A ATP4B ATP7A ATP7B ATP8A1 ATP8B1 ATP8B2 AUH B3GALNT1 B3GALNT2 B3GALT1 B3GALT2 B3GALT4 B3GALT5 B3GALT6 B3GAT1 B3GAT2 B3GAT3 B3GLCT B3GNT2 B3GNT3 B3GNT4 B3GNT5 B3GNT7 B3GNT8 B3GNT9 B4GALNT1 B4GALNT2 B4GALNT3 B4GALNT4 B4GALT1 B4GALT2 B4GALT3 B4GALT4 B4GALT5 B4GALT6 B4GALT7 B4GAT1 BAAT BABAM2 BBOX1 BCAP31 BCAT1 BCAT2 BCDIN3D BCHE BCKDHA BCKDHB BCKDK BDH1 BDH2 BHMT2 BLVRA BLVRB BPGM BPNT1 BPNT2 BRPF1 BST1 BTD BUD23 C1GALT1 C1GALT1C1 CA1 CA12 CA13 CA14 CA2 CA3 CA4 CA5A CA5B CA6 CA8 CA9 CAD CALM1 CAMKMT CANT1 CARM1 CARNS1 CARS1 CASK CAT CBR1 CBR3 CBR4 CBS CD36 CD38 CDA CDIPT CDS1 CDS2 CDY1B CDY2B CEL CEPT1 CERCAM CERK CERS1 CERS2 CERS3 CERS4 CERS5 CERS6 CERT1 CES1 CES2 CES3 CGA CH25H CHDH CHKA CHKB CHPF CHPF2 CHPT1 CHST10 CHST11 CHST12 CHST13 CHST4 CHST6 CHST7 CHST8 CHST9 CHSY1 CHSY3 CKB CKM CKMT1A CKMT1B CKMT2 CLC CLCF1 CLOCK CLTRN CMA1 CMAS CMPK1 CMTR1 CMTR2 CNDP1 CNDP2 CNP COASY COLGALT1 COLGALT2 COMT COMTD1 COQ10A COQ10B COQ2 COQ3 COQ5 COQ6 COQ7 COX10 COXFA4 CP CPNE7 CPOX CPS1 CPT1A CPT1B CPT2 CRAT CRLF1 CRLS1 CROT CRYL1 CRYZ CS CSAD CSGALNACT1 CSGALNACT2 CSKMT CSNK1G2 CTBP1 CTDSPL2 CTH CTPS1 CTPS2 CTSA CTSB CTSD CTSF CTSG CTSK CTSL CTSS CTSV CTSZ CUBN CYB5B CYB5R2 CYB5R3 CYB5R4 CYLD CYP11A1 CYP11B2 CYP17A1 CYP19A1 CYP1A1 CYP1A2 CYP1B1 CYP21A2 CYP24A1 CYP26B1 CYP27A1 CYP2A13 CYP2A6 CYP2A7 CYP2B6 CYP2C18 CYP2C19 CYP2C8 CYP2C9 CYP2D6 CYP2E1 CYP2J2 CYP2S1 CYP2U1 CYP2W1 CYP39A1 CYP3A4 CYP3A43 CYP3A5 CYP3A7 CYP46A1 CYP4A11 CYP4A22 CYP4B1 CYP4F11 CYP4F12 CYP4F2 CYP4F22 CYP4F3 CYP4F8 CYP4V2 CYP4X1 CYP51A1 CYP7B1 CYP8B1 DAGLA DAGLB DAO DARS1 DBH DBI DBP DBT DCK DCTD DCTPP1 DCXR DDC DDO DDX19B DECR1 DECR2 DEGS1 DGAT1 DGAT2 DGAT2L6 DGKA DGKB DGKD DGKE DGKG DGKH DGKI DGKK DGKQ DGKZ DGUOK DHCR24 DHCR7 DHDH DHFR DHFR2 DHPS DHRS2 DHRS3 DHRS4 DHRS9 DHTKD1 DIO2 DIO3 DLAT DLD DLST DMGDH DNM1 DNM1L DNM2 DNM3 DNMT3A DNMT3L DOLK DOLPP1 DOT1L DPAGT1 DPEP1 DPH5 DPYD DPYS DTYMK DUOX1 DUOX2 DUSP1 DUSP10 DUSP11 DUSP2 DUSP26 DUSP6 DUSP9 DUT EBP ECE2 ECH1 ECHS1 ECI1 ECI2 EEF1A1 EEF1A2 EEF1AKMT1 EEF1AKMT3 EEF2 EFL1 EGFL8 EHHADH EHMT1 EHMT2 ELOVL1 ELOVL2 ELOVL3 ELOVL4 ELOVL5 ELOVL6 ELOVL7 ELP3 EMG1 ENOPH1 ENPP1 ENPP2 ENPP3 ENPP6 ENPP7 ENTPD1 ENTPD2 ENTPD3 ENTPD4 ENTPD5 ENTPD6 ENTPD7 ENTPD8 EP300 EPHX1 EPHX2 EPM2A EPRS1 EPX ESCO1 ESCO2 ESD ETFBKMT ETFDH ETNK1 ETNK2 ETNPPL EZH1 EZH2 FAAH FAAH2 FABP1 FABP2 FABP3 FABP4 FABP5 FABP7 FADS1 FADS2 FADS3 FADS6 FAH FAHD1 FAM20B FAR1 FAR2 FARSA FARSB FASN FAXDC2 FBL FBLL1 FBP1 FBP2 FCSK FDFT1 FDPS FDX1 FDX2 FDXR FECH FGGY FH FIG4 FLAD1 FMO1 FMO2 FMO3 FMO4 FMO5 FN3K FN3KRP FPGS FPGT FTCD FTO FTSJ1 FTSJ3 FUT1 FUT2 FUT3 FUT4 FUT7 FUT8 FUT9 G6PC1 G6PC3 G6PD GAA GAD1 GAD2 GAL3ST1 GAL3ST2 GAL3ST3 GAL3ST4 GALC GALE GALK1 GALK2 GALNS GALNT7 GALNTL5 GALT GAMT GANAB GANC GAPDH GAPDHS GART GATM GBA1 GBA2 GBA3 GC GCAT GCDH GCH1 GCK GCLC GCLM GCNT1 GCNT2 GCNT3 GCSH GDA GDE1 GDF1 GDPD1 GDPD2 GDPD5 GFM1 GFM2 GFPT1 GFPT2 GFUS GGACT GGCT GGH GGPS1 GGT1 GGT5 GGT6 GGT7 GGTLC1 GGTLC2 GK GK2 GK5 GLA GLB1 GLB1L GLDC GLRX GLRX2 GLS GLS2 GLT8D1 GLT8D2 GLUD1 GLUD2 GLUL GLYAT GLYCTK GM2A GMPPA GMPPB GMPR GMPR2 GMPS GNE GNMT GNPAT GNPDA1 GNPDA2 GNPNAT1 GNPTAB GNS GOT1 GOT1L1 GOT2 GPAM GPAT3 GPAT4 GPCPD1 GPD1 GPD1L GPD2 GPHN GPI GPLD1 GPT GPX1 GPX2 GPX3 GPX4 GPX7 GPX8 GRHPR GRK2 GRK3 GSR GSS GSTA1 GSTA2 GSTA3 GSTA4 GSTA5 GSTK1 GSTM1 GSTM2 GSTM3 GSTM4 GSTM5 GSTO1 GSTO2 GSTP1 GSTT2 GSTT2B GSTZ1 GTF3C4 GUCY1A2 GUCY2C GUCY2D GUCY2F GUK1 GUSB GYG1 GYG2 GYS1 GYS2 H6PD HACD1 HACD2 HACL1 HADH HADHA HADHB HAGH HAGHL HAL HAO1 HAO2 HARS1 HAT1 HCN3 HCST HEMK1 HEMK2 HERC3 HEXA HEXB HEXD HIBADH HIBCH HIF1AN HIRIP3 HK1 HK2 HK3 HKDC1 HLCS HMGCL HMGCR HMGCS1 HMGCS2 HMOX1 HMOX2 HNMT HPD HPGD HPGDS HPRT1 HS2ST1 HS6ST1 HS6ST2 HSD11B1 HSD11B1L HSD11B2 HSD17B1 HSD17B10 HSD17B11 HSD17B12 HSD17B14 HSD17B2 HSD17B3 HSD17B4 HSD17B6 HSD17B7 HSD17B8 HSD3B1 HSD3B2 HSD3B7 HSP90AA1 HTATIP2 HYAL1 HYAL2 HYAL3 HYAL4 IARS1 IDH1 IDH2 IDH3A IDH3B IDH3G IDO1 IDO2 IDS IDUA IL18BP IL4I1 IMPA1 IMPA2 IMPDH1 IMPDH2 INMT INPP1 INPP4A INPP4B INPP5A INPP5B INPP5D INPP5E INPP5F INPP5J INPP5K INPPL1 IP6K1 IP6K2 IP6K3 IPMK IPPK ITPA ITPK1 ITPKA ITPKB ITPKC IVD IYD JMJD6 JMJD7-PLA2G4B KARS1 KAT2A KAT2B KAT5 KAT6A KAT6B KAT7 KAT8 KATNA1 KATNAL1 KDM4A KDM4B KDM4C KDM4D KDM8 KDSR KHK KIAA0319 KIF11 KIF16B KIF18A KIF1A KIF2C KIF5B KMO KMT2A KMT2E KMT5A KMT5B KMT5C KYAT1 KYAT3 KYNU L1CAM LALBA LAP3 LARS1 LBR LCAT LCLAT1 LCMT1 LCMT2 LCT LDHA LDHAL6A LDHAL6B LDHB LDHC LDHD LEFTY1 LENEP LGALS13 LGMN LGSN LHB LIPA LIPC LIPE LIPF LIPG LIPT1 LOX LOXL2 LPCAT1 LPCAT2 LPCAT3 LPCAT4 LPGAT1 LPIN1 LPIN2 LPIN3 LPL LPO LRAT LRP2 LRTOMT LTC4S LYPLA1 LYPLA2 LYZL1 MACROD1 MACROD2 MAGEA2 MAGEA2B MAOA MAOB MARS2 MAT1A MAT2A MAT2B MBOAT1 MBOAT2 MBOAT7 MCCC1 MCCC2 MDH1 MDH2 MDP1 ME1 ME2 ME3 MECR MEIKIN MEPCE METTL13 METTL14 METTL15 METTL16 METTL17 METTL18 METTL21A METTL21C METTL22 METTL23 METTL2A METTL2B METTL3 METTL5 METTL6 METTL8 MGAM MGAM2 MGAT1 MGAT2 MGAT3 MGAT4A MGAT4B MGAT4C MGAT4D MGAT5 MGAT5B MGLL MGST1 MGST2 MGST3 MID1IP1 MIF MINPP1 MIOX MLYCD MMAA MMAB MOCS1 MOGAT2 MOGAT3 MORC2 MPO MPST MRM1 MRM2 MRM3 MSMO1 MSRA MT-ND1 MT-ND2 MT-ND3 MT-ND4 MT-ND5 MT-ND6 MTHFD1 MTHFD1L MTHFD2 MTHFD2L MTHFR MTHFS MTM1 MTMR1 MTMR12 MTMR14 MTMR2 MTMR3 MTMR4 MTMR6 MTMR7 MTMR8 MTR MTRR MVD MVK MYLK4 MYO5B NAA10 NAA20 NAA40 NAA60 NAAA NADSYN1 NAE1 NAGA NAGK NAGS NAMPT NANP NANS NAPRT NARS1 NARS2 NAT1 NAT16 NAT2 NCEH1 NCOA1 NCOA2 NDST1 NDST2 NDST4 NDUFA1 NDUFA10 NDUFA11 NDUFA12 NDUFA13 NDUFA2 NDUFA3 NDUFA5 NDUFA6 NDUFA7 NDUFA8 NDUFA9 NDUFAB1 NDUFAF5 NDUFB1 NDUFB10 NDUFB11 NDUFB2 NDUFB3 NDUFB4 NDUFB5 NDUFB6 NDUFB7 NDUFB8 NDUFB9 NDUFC2 NDUFS1 NDUFS2 NDUFS3 NDUFS4 NDUFS5 NDUFS6 NDUFS7 NDUFS8 NDUFV1 NDUFV2 NDUFV3 NEU1 NEU2 NEU3 NEU4 NIT2 NME1 NME2 NME3 NME4 NME5 NME6 NME7 NMNAT1 NMNAT2 NMNAT3 NMRAL1 NMRK1 NMRK2 NNMT NOL9 NOP2 NOS1 NOS2 NOS3 NPR1 NPR2 NQO1 NQO2 NR1H4 NSD1 NSD2 NSD3 NSDHL NSUN3 NSUN4 NSUN5 NSUN6 NSUN7 NT5C NT5C1A NT5C1B NT5C2 NT5C3A NT5C3B NT5DC3 NT5E NTAN1 NTAQ1 NTPCR NUDT10 NUDT11 NUDT12 NUDT16 NUDT2 NUDT3 NUDT4 NUDT5 NUDT9 OARD1 OCRL OGA OGDH OGDHL OGT OPLAH OTC OTUD5 OXSM P4HA1 P4HA2 P4HA3 PAFAH1B1 PAFAH1B2 PAFAH1B3 PAH PAICS PAM PAN2 PANK1 PANK2 PANK3 PANK4 PAOX PAPSS1 PAPSS2 PC PCCA PCCB PCK1 PCK2 PCYOX1 PCYT1A PCYT1B PCYT2 PDE10A PDE1A PDE1B PDE1C PDE2A PDE3A PDE3B PDE4A PDE4B PDE4C PDE4D PDE5A PDE6A PDE6B PDE6D PDE6G PDE6H PDE7A PDE7B PDE8A PDE8B PDE9A PDF PDHA1 PDHA2 PDHB PDHX PDK1 PDK2 PDK3 PDK4 PDPR PDXK PDXP PDZD4 PECR PEMT PEPD PFAS PFKFB1 PFKFB2 PFKFB3 PFKFB4 PFKL PFKM PFKP PGAM1 PGAM2 PGAM4 PGAM5 PGD PGK1 PGK2 PGLS PGM1 PGM2 PGM2L1 PGP PGS1 PHGDH PHOSPHO1 PHOSPHO2 PHPT1 PHYH PHYKPL PI4K2A PI4K2B PI4KA PI4KB PIGB PIGL PIGM PIGP PIGV PIGW PIGX PIGY PIK3C2A PIK3C2B PIK3C3 PIK3CA PIK3CB PIK3CD PIK3CG PIK3R1 PIK3R2 PIK3R3 PIK3R4 PIK3R5 PIK3R6 PIKFYVE PIP4K2A PIP4K2B PIP4K2C PIP5K1A PIP5K1B PIP5K1C PIP5KL1 PIPOX PISD PKLR PKM PLA2G10 PLA2G12A PLA2G12B PLA2G15 PLA2G1B PLA2G2A PLA2G2D PLA2G2E PLA2G2F PLA2G3 PLA2G4A PLA2G4B PLA2G4C PLA2G4D PLA2G4E PLA2G4F PLA2G6 PLA2G7 PLA2R1 PLAAT3 PLB1 PLBD1 PLCB1 PLCB2 PLCB3 PLCB4 PLCD1 PLCD3 PLCD4 PLCE1 PLCG1 PLCG2 PLCH1 PLCH2 PLCL1 PLCL2 PLCXD2 PLCZ1 PLD1 PLD2 PLD3 PLD6 PLOD1 PLOD2 PLOD3 PLPP1 PLPP2 PLPP3 PLPP4 PLPP5 PLPP6 PLPP7 PLPPR1 PLPPR2 PLPPR3 PLXNB3 PMPCA PNCK PNKP PNLIP PNLIPRP1 PNLIPRP2 PNMT PNP PNPLA2 PNPLA3 PNPLA4 PNPLA6 PNPLA7 PNPLA8 PNPO PNPT1 POFUT3 POFUT4 POGLUT1 POLR3H POMC POMGNT1 PPARD PPAT PPCS PPIP5K1 PPIP5K2 PPM1A PPM1K PPM1L PPP1CA PPP1CB PPP1CC PPP1R3C PPP2CA PPP3R2 PPP5C PPT1 PPT2 PRDX6 PREP PREPL PRKCSH PRMT2 PRMT3 PRMT6 PRMT7 PRMT8 PRMT9 PRODH PRPS1 PRPS1L1 PRPS2 PSAP PTDSS1 PTDSS2 PTEN PTGDS PTGES PTGR1 PTGR3 PTGS1 PTGS2 PTP4A1 PTPDC1 PTPMT1 PTPRQ PXDN PXDNL PXYLP1 PYCR1 PYCR2 PYCR3 PYURF QDPR QPRT QTGAL RAPGEF3 RAPGEF4 RARS1 RBAK RBKS RBP1 RBP2 RBP3 RBP4 RCL1 RDH10 RDH11 RDH12 RDH13 RDH14 RDH5 RFK RGN RIMKLA RIMKLB RLBP1 RNF123 RNGTT RNLS RPE65 RPL36A RPP14 RRM1 RRM2 RRM2B RRP8 RTCA RWDD2A RXRA SACM1L SARDH SARS2 SAT1 SAT2 SBF1 SC5D SCARF2 SCCPDH SCD SCD5 SCLY SCP2 SDHA SDHB SDHC SDHD SDR16C5 SDR42E1 SDR9C7 SDS SDSL SELENOI SEPHS1 SEPHS2 SETD1A SETD1B SETD2 SETD6 SETD7 SETDB1 SETDB2 SETMAR SGMS2 SGPL1 SGPP1 SGSH SHMT1 SHMT2 SHPK SI SIRT1 SIRT2 SIRT3 SIRT5 SIRT6 SIRT7 SLC10A1 SLC10A2 SLC13A3 SLC16A1 SLC16A3 SLC16A4 SLC16A5 SLC16A6 SLC16A7 SLC16A8 SLC17A6 SLC17A7 SLC17A8 SLC18A1 SLC18A2 SLC18A3 SLC19A1 SLC1A1 SLC1A2 SLC1A3 SLC1A4 SLC1A5 SLC1A6 SLC1A7 SLC22A1 SLC22A11 SLC22A2 SLC22A3 SLC22A5 SLC22A6 SLC22A7 SLC22A8 SLC23A1 SLC23A2 SLC25A1 SLC25A10 SLC25A15 SLC25A19 SLC25A2 SLC25A20 SLC25A29 SLC26A2 SLC26A6 SLC27A1 SLC27A2 SLC27A3 SLC27A4 SLC27A5 SLC27A6 SLC29A1 SLC29A2 SLC29A3 SLC2A1 SLC2A2 SLC2A3 SLC32A1 SLC33A1 SLC36A1 SLC36A2 SLC36A3 SLC38A1 SLC38A2 SLC38A3 SLC38A4 SLC38A5 SLC3A1 SLC3A2 SLC43A1 SLC43A2 SLC51A SLC51B SLC52A1 SLC52A2 SLC5A1 SLC5A6 SLC5A8 SLC6A12 SLC6A15 SLC6A19 SLC6A8 SLC6A9 SLC7A1 SLC7A10 SLC7A11 SLC7A2 SLC7A3 SLC7A5 SLC7A6 SLC7A7 SLC7A9 SLCO1B1 SLCO1C1 SLCO2A1 SLCO3A1 SLCO4A1 SMOX SMPD1 SMPD2 SMPD3 SMPD4 SMS SMYD2 SMYD3 SOAT1 SOAT2 SORD SPAST SPHK1 SPHK2 SPR SPTLC1 SPTLC2 SPTLC3 SPTSSA SQLE SQOR SRD5A1 SRD5A2 SRD5A3 SRM SRPK3 SRR SSR4 ST3GAL1 ST3GAL2 ST3GAL3 ST3GAL4 ST3GAL5 ST3GAL6 ST6GALNAC1 ST6GALNAC2 ST6GALNAC3 ST6GALNAC4 ST6GALNAC5 ST6GALNAC6 ST8SIA1 ST8SIA4 ST8SIA5 STAMBP STAMBPL1 STS STT3A STT3B SUCLA2 SUCLG1 SUCLG2 SULT1A1 SULT1A2 SULT1A3 SULT1A4 SULT1B1 SULT1C2 SULT1C4 SULT1E1 SULT2A1 SULT2B1 SULT4A1 SUMF1 SUOX SUV39H1 SUV39H2 SYNJ1 SYNJ2 TALDO1 TARBP1 TARS1 TAT TBCB TDO2 TECR TFB1M TFB2M TGS1 TH THRSP THTPA TICRR TIGAR TK1 TK2 TKFC TKT TKTL1 TKTL2 TM7SF2 TMEM54 TMEM91 TMLHE TMPPE TMT1A TMT1B TNNI3K TNRC6B TNS2 TPH1 TPH2 TPK1 TPMT TPP1 TPTE2 TRDMT1 TRMT1 TRMT10A TRMT10B TRMT10C TRMT11 TRMT13 TRMT1L TRMT9B TRMU TST TTL TTLL10 TUFM TXNRD1 TXNRD2 TXNRD3 TYMP TYMS TYR TYRP1 TYW3 UAP1 UAP1L1 UBAC2 UCK1 UCK2 UCKL1 UEVLD UGCG UGDH UGGT1 UGGT2 UGP2 UGT1A1 UGT1A10 UGT1A3 UGT1A4 UGT1A6 UGT1A7 UGT1A8 UGT1A9 UGT2A1 UGT2A3 UGT2B10 UGT2B11 UGT2B15 UGT2B4 UGT2B7 UGT3A1 UGT3A2 UGT8 UMPS UPB1 UPP1 UPP2 UQCRB UROD USP1 USP10 USP11 USP12 USP13 USP14 USP15 USP16 USP17L2 USP17L24 USP17L30 USP17L5 USP18 USP19 USP2 USP20 USP21 USP22 USP24 USP25 USP26 USP27X USP28 USP29 USP3 USP30 USP31 USP32 USP33 USP34 USP35 USP36 USP37 USP38 USP4 USP40 USP42 USP43 USP44 USP45 USP46 USP47 USP48 USP49 USP5 USP51 USP6 USP7 USP8 USP9X USP9Y UST UXS1 VAC14 VARS1 VCPKMT VKORC1 VKORC1L1 VNN2 WARS1 WWOX XDH XYLB YARS1 ZDHHC16 ZDHHC17 ZDHHC2 ZDHHC21 ZDHHC4 ZDHHC9
Column: 12967_2025_6087_MOESM1_ESM.xlsx-CMIPs_list-Critical_nodes_of_metabolite-Protein_interacting

Paper: PMC11912770
